Paper: PMC9336464
Gene lists read by software from the paper's tables and supplementary files (Rummagene). Names were converted to human gene symbols, whatever the organism studied; row order is not kept.

Column: Table_1.docx-0-ABCF1
Caption: platform (NanoString). The expression of 289 immune-related genes, including housekeeping genes, was assessed ( **sTable 1**)  Click here for additional data file
Genes (49): ADM CCL7 CD2 CD4 CCL20 BLK CCND1 CCR4 ANGPT2 BRIP1 BCL2 BTLA BRCA2 CD1C CCL21 CCL2 ATM CD3D C1QA CD247 CD163 CCL5 AKT1 AXL BLM CD3G C1QB ADORA2A CD28 CCR5 CD14 BRCA1 CD3E CD209 CCL13 CD40LG ARG1 CCL22 CD19 CD276 CD40 CCL4 CD244 BIRC5 CCR2 CD274 CD38 CD27 CCL18

Column: Table_1.docx-0-CD44
Caption: platform (NanoString). The expression of 289 immune-related genes, including housekeeping genes, was assessed ( **sTable 1**)  Click here for additional data file
Genes (49): CTSW CD79A CXCR2 CTSS CXCR4 EOMES EGFR FAS CD68 ENTPD1 FCAR CD80 CD48 CX3CR1 CSF2 CMKLR1 CXCL12 CD69 CD86 CYBB CTAG1B CPA3 CXCL13 CXCL8 CD70 CXCL10 CEACAM3 CXCR3 CXCL5 CD6 CDKN2A CD8B CD47 CXCL9 CSF3R CXCR6 DLL4 CXCL11 CTLA4 CD79B CSF2RB CD74 EIF2AK2 CD84 CXCL1 CX3CL1 CD8A CSF1R FASLG

Column: Table_1.docx-0-FCGR1A
Caption: platform (NanoString). The expression of 289 immune-related genes, including housekeeping genes, was assessed ( **sTable 1**)  Click here for additional data file
Genes (49): IL10 IL17A IL10RA IFIT3 FPR1 IFIH1 IFI35 IL18 HLA-DMB IFIT2 FCRL2 IFI6 FOXP3 IL1A GZMB IFITM2 GZMH GZMK HDC HLA-DPA1 ICAM1 HERC6 IL15 HIF1A IFITM1 ICOS HLA-DOA HSD11B1 FCGR2B IDO1 GZMA ICOSLG IL12RB2 HLA-DRA G6PD IFIT1 HLA-DOB GBP1 FGF13 GUSB IL2 IL1B GNLY HLA-DMA IFI27 HLA-DQA2 HAVCR2 IFNG FUT4

Column: Table_1.docx-0-IL21R
Caption: platform (NanoString). The expression of 289 immune-related genes, including housekeeping genes, was assessed ( **sTable 1**)  Click here for additional data file
Genes (49): IL2RB KIR2DL3 ITGAL MSH6 ISG15 LY9 IRF1 ITGA1 MAGEA12 ITGAE NCAM1 NBN KLRD1 LCK MS4A4A LYZ MRC1 IL2RA MELK NCR1 MLANA LILRB2 ITGAX MAGEA1 MAGEA4 KLRB1 MYC IL7R IL6 MLH1 MMP9 KIR3DL1 LAG3 IL4 ITGB2 MKI67 MTOR MSH2 MAGEC2 IL2RG IRF4 IRF9 KLRK1 MS4A1 MS4A2 KIR3DL2 ITGAM NECTIN2 MX1

Column: Table_1.docx-0-NFKBIA
Caption: platform (NanoString). The expression of 289 immune-related genes, including housekeeping genes, was assessed ( **sTable 1**)  Click here for additional data file
Genes (49): SPIB TFRC PSMB10 SELL PIK3CA STAT3 POLR2A TCL1A PIK3CD STAT1 TAP1 PNOC NT5E PTGER4 SDHA RB1 PDCD1 RORC PTGS2 PSMB9 OAS1 PTPN11 PDGFB NOS2 S100A8 PRF1 OAS3 PDGFA STAT4 SIGLEC5 PECAM1 TDO2 SLAMF7 TGFB1 RUNX3 TBX21 PTPRC SH2D1A PTEN S100A9 TBP OAS2 SNAI1 PVR RAD51 NKG7 S100A12 PDCD1LG2 PMS2

Column: Table_1.docx-0-TIE1
Caption: platform (NanoString). The expression of 289 immune-related genes, including housekeeping genes, was assessed ( **sTable 1**)  Click here for additional data file
Genes (38): TNFRSF17 TRAT1 GZMM TBC1D10B TNFRSF1A TNF TNFSF9 VTCN1 TLR9 PRR5 STK11IP ZEB1 TNFRSF18 UBB TIGIT HLA-DQA1 ZAP70 TNFSF13B CXCL2 TNFSF4 VCAM1 TPSAB1 TNFRSF9 TWIST1 TNFSF10 HLA-DRB1 TLR3 PF4 VEGFA OAZ1 TNFRSF1B TNFSF18 TLR8 HLA-E TNFRSF14 TNFRSF4 FCGR3B TLR7

Column: Table_4.docx-0-ABL1
Caption: We performed targeted NGS of 523 cancer-relevant genes ( **sTable 4**)  Click here for additional data file
Genes (59): AKT1 ARAF B2M EMSY CCND2 BRIP1 ANKRD26 AKT3 BAP1 BLM BCORL1 BARD1 AXL BRCA2 ATR BRAF BMPR1A ATRX BTK APC BCL2 CCND1 ACVR1 ARID1A CALR ANKRD11 ASXL1 CASP8 BRCA1 ATM CBFB BCL2L11 ALK ARFRP1 AURKA BRD4 BCOR AXIN2 BCL10 ABL2 BIRC3 ARID2 AKT2 ARID5B ASXL2 BCL2L2 BTG1 AXIN1 ARID1B ACVR1B BCR BCL6 CBL AURKB AR BCL2L1 BBC3 CARD11 ALOX12B

Column: Table_4.docx-0-CCND3
Caption: We performed targeted NGS of 523 cancer-relevant genes ( **sTable 4**)  Click here for additional data file
Genes (59): EED CDK8 DDR2 DHX15 DCUN1D1 EGFL7 EIF1AX DNMT1 CD276 DNMT3A EML4 CIC DIS3 DICER1 CSNK1A1 DNAJB1 CDK12 CDKN1B CENPA CDC73 DNMT3B CD79A DOT1L CDKN2C CTLA4 CSF1R CDKN2A CHD2 CSF3R CCNE1 CTNNA1 CXCR4 CDH1 CRKL CRLF2 CTNNB1 CYLD CD79B CUL3 EGFR CDK4 DDX41 CTCF CHEK2 CHD4 E2F3 CEBPA DAXX CDKN1A CUX1 EIF4E EIF4A2 CREBBP CHEK1 CDKN2B EP300 CD274 CD74 CDK6

Column: Table_4.docx-0-EPCAM
Caption: We performed targeted NGS of 523 cancer-relevant genes ( **sTable 4**)  Click here for additional data file
Genes (59): ERCC4 FGFR4 TENT5C FLT1 FANCD2 FGF9 ABRAXAS1 ERCC1 FGFR3 FGF5 AMER1 ERBB3 FGF6 FLI1 ERCC2 EPHA5 FANCL FGF14 EPHB1 FGF23 FGF7 FLCN ETV6 FANCC EWSR1 ERBB4 ERBB2 FGFR1 FGFR2 FGF2 FAT1 FAS FGF3 ERCC3 ETV1 ETS1 ERRFI1 ERG FGF19 ETV5 FANCI FANCG FGF4 ETV4 EPHA7 EPHA3 FANCF FLT4 FGF1 FGF10 EZH2 FGF8 FH FANCE ESR1 ERCC5 FANCA FLT3 FBXW7

Column: Table_4.docx-0-FOXA1
Caption: We performed targeted NGS of 523 cancer-relevant genes ( **sTable 4**)  Click here for additional data file
Genes (59): HGF FOXO1 GNA11 IFNGR1 H3C2 H3C14 H3C11 GNAS HLA-C H3-4 HNRNPK IDH1 H3C13 H3C7 GREM1 H3C3 H3C12 HOXB13 HSD3B1 H3-3A FOXL2 HLA-B GATA6 GPS2 H3C4 HSP90AA1 GATA2 GRIN2A GRM3 H3C10 GEN1 H3C8 ID3 FRS2 IDH2 H3C1 HLA-A GNAQ GNA13 GLI1 GATA1 HRAS FOXP1 H2BC5 H1-2 GATA4 GABRA6 FUBP1 ICOSLG ADGRA2 GID4 HNF1A GSK3B GATA3 H3C6 H3-3B H3C15 H3-5 FYN

Column: Table_4.docx-0-IGF1
Caption: We performed targeted NGS of 523 cancer-relevant genes ( **sTable 4**)  Click here for additional data file
Genes (59): MAP2K4 JAK1 JAK2 LZTR1 INPP4A IGF1R MAPK3 MAP2K1 KDM6A KLHL6 KMT2D IKBKE IL7R IRF4 KMT2C MAP3K4 LMO1 MAPK1 KEAP1 MAX MAGI2 KIF5B MALT1 KDM5C LATS2 LATS1 KRAS JAK3 INSR IL10 IRS2 IRS1 MDM2 MEF2B INHBA LYN KMT2B INPP4B IRF2 MED12 IGF2 MDM4 KDR LAMP1 INHA MAP2K2 MAP3K13 MAP3K1 MDC1 IKZF1 KEL MCL1 JUN MAP3K14 KLF4 KAT6A KIT LRP1B KDM5A

Column: Table_4.docx-0-MEN1
Caption: We performed targeted NGS of 523 cancer-relevant genes ( **sTable 4**)  Click here for additional data file
Genes (59): PBRM1 NF1 PDGFRA KMT2A NBN PDCD1LG2 NPM1 MST1R PDCD1 MYOD1 NUP93 PAX8 NCOR1 PARP1 MYCL MRE11 NUTM1 MLH1 NTRK1 MTOR PALB2 MSH3 NFKBIA MUTYH MITF MGA NOTCH2 NKX2-1 MYCN NRG1 PAK3 NFE2L2 PAK1 NSD1 NCOA3 MYC NOTCH4 MSH6 MET MYD88 MYB PAX5 NRAS NTRK2 NOTCH1 NTRK3 PAK5 MST1 PRKN NKX3-1 NAB2 MPL MSH2 NOTCH3 PAX3 NF2 MLLT3 PAX7 NEGR1

Column: Table_4.docx-0-PDGFRB
Caption: We performed targeted NGS of 523 cancer-relevant genes ( **sTable 4**)  Click here for additional data file
Genes (59): PHF6 PTCH1 PMAIP1 PTPRS RARA RAD51C RASA1 PREX2 RAD51B POLE PPP2R1A POLD1 PIK3CD PHOX2B RB1 PIK3C3 PMS1 PPP6C PLCG2 RAC1 PNRC1 PLK2 RAB35 RAD52 RAD54L PIK3CB PRDM1 PIK3R1 RAD51D PRKCI PDPK1 PRKAR1A PRKDC PTPRT RAD51 PMS2 PIM1 PTEN RECQL4 PPARG PDK1 PGR PIK3R2 PIK3CA PPP2R2A PTPRD PPM1D QKI RAD21 RAD50 PTPN11 RANBP2 RBM10 PIK3CG PIK3C2B PIK3R3 PRSS8 RAF1 PIK3C2G

Column: Table_4.docx-0-REL
Caption: We performed targeted NGS of 523 cancer-relevant genes ( **sTable 4**)  Click here for additional data file
Genes (59): SMARCB1 SMARCD1 RPTOR SMAD2 SPEN SOX10 SOCS1 STK11 SMARCA4 RNF43 SH2D1A STAT3 SHQ1 SF3B1 SOX17 SDHB SUFU SMC1A SDHA SPOP SDHC SLIT2 SDHD RPS6KB2 SDHAF2 SNCAIP RPS6KA4 STAT5B STAT4 STAG2 SOX9 SPTA1 SMAD4 STK40 RET SOX2 SETD2 STAG1 RUNX1T1 SUZ12 SMAD3 STAT5A SMO ROS1 RPS6KB1 RICTOR SMC3 RIT1 SLX4 RHOA SH2B3 SRC SYK RHEB RUNX1 COP1 RYBP SRSF2 SETBP1

Column: Table_4.docx-0-TAF1
Caption: We performed targeted NGS of 523 cancer-relevant genes ( **sTable 4**)  Click here for additional data file
Genes (41): ZFHX3 TP53 TGFBR1 ZBTB7A ZRSR2 TRAF7 ZBTB2 XRCC2 YAP1 TMPRSS2 TFE3 YES1 XPO1 TCF3 TET2 TFRC VEGFA TSHR VHL TMEM127 TSC2 VTCN1 TOP1 TBX3 TP63 TSC1 XIAP TGFBR2 ELOC ZNF703 TNFAIP3 CCN6 TERT U2AF1 TRAF2 TNFRSF14 TOP2A WT1 TET1 TCF7L2 ZNF217
